Paper: PMC6662294
Gene lists read by software from the paper's tables and supplementary files (Rummagene). Names were converted to human gene symbols, whatever the organism studied; row order is not kept.

Column: bty992_supplementary_material.docx-1-TF
Caption: **Supplementary data**  Click here for additional data file
Genes (61): ATF2, ATF3, BATF, BCL11A, BCL3, BCLAF1, BHLHE40, BRCA1, CEBPB, CHD1, CHD2, CTCF, E2F4, EBF1, ELF1, ELK1, EP300, ETS1, EZH2, FOXM1, IKZF1, IRF4, MAZ, MEF2A, MEF2C, MTA3, MYC, NFATC1, NFE2, NFIC, NFYA, NFYB, NR2C2, PML, POU2F2, RCOR1, REST, RFX5, RUNX3, RXRA, SIN3A, SIX5, SMC3, SP1, SPI1, SRF, STAT1, STAT3, STAT5A, TAF1, TBL1XR1, TBP, TCF12, TCF3, USF2, WRNIP1, YY1, ZBTB33, ZEB1, ZNF274, ZZZ3
